Paper: PMC13578292 (part 1 of 2)
Gene lists read by software from the paper's tables and supplementary files (Rummagene). Names were converted to human gene symbols, whatever the organism studied; row order is not kept.

Column: 41467_2026_76575_MOESM2_ESM.pdf-7-Unnamed_1; 41467_2026_76575_MOESM2_ESM.pdf-35-Unnamed_1
Genes (8): DHRS1, ELOC, H6PD, LPCAT2, MYOF, PON2, RANGAP1, SQOR

Column: 41467_2026_76575_MOESM6_ESM.csv--gene_name
Genes (155): ABCA6, ACOT9, ACTA2, ADH1B, ADIPOQ, AEBP1, ALDH18A1, ALDH1A2, ALOX15B, AMBP, ANGPTL2, ANKRD17, AP3B1, APCS, APOE, APOF, ATAD3B, ATP5F1D, ATP5MG, AWAT2, C7, C9, CAB39L, CCDC80, CD209, CDH13, CFHR1, CFI, CILP, CIRBP, CKAP4, CLEC11A, CLIC2, COCH, COL1A1, COL1A2, COL3A1, COL5A1, COPB1, COPB2, COPZ2, COX7A1, CPT1A, CPXM1, CPZ, CRABP1, CRP, CRYAB, CXCL12, CXCL14, DDX46, DEF6, DMD, DNAJB9, ECM2, EIF4G3, EMILIN2, ENTPD1, FABP4, FADS2, FAF2, FBLN2, FBLN5, FBXO2, FGL1, FKBP10, FKBP9, FLNA, FLT1, FMOD, FOCAD, GFPT1, GLG1, GLS, GOLGA2, HDLBP, HINT3, HMCN1, HP1BP3, HTRA1, HTRA2, IDH3A, IGFALS, IGFBP3, ITIH3, JAK1, KLK14, KRT25, L1CAM, LBP, LRG1, LYZ, MAOB, MFAP4, MKRN3, MRC1, MT-CO1, NCOA7, NDUFAF3, NONO, NT5E, NUCB2, NUDCD3, NUP107, OGDH, OMD, OR8D2, ORM1, P4HB, PCBD1, PCOLCE, PDIA5, PFKP, PIR, PPIG, PPT1, PRDX4, PSMD4, PTGES, PTGIS, PTX3, PZP, RAB21, RCN3, RPS17, RPS4Y1, RRAS, SAA1, SEC31A, SECTM1, SERPINA1, SERPINH1, SHBG, SLC25A24, SLC27A1, SNAP29, SOD2, SPARC, SPR, SRPX, STAB1, STEAP3, SYNGR2, TERF2, THBS2, TIMP3, TMTC3, TNFAIP2, TNFSF13, TOP2B, TRIM47, UGP2, UQCRFS1, VAMP3, XPNPEP2

Column: 41467_2026_76575_MOESM7_ESM.csv--gene_name; 41467_2026_76575_MOESM16_ESM.xlsx-Sup_Fig2H-gene_name
Genes (8): ANGPTL2, APCS, COL1A1, DDX46, EMILIN2, HTRA1, NT5E, TIMP3

Column: 41467_2026_76575_MOESM8_ESM.csv--Unnamed_17; 41467_2026_76575_MOESM12_ESM.csv--gene_name; 41467_2026_76575_MOESM16_ESM.xlsx-Fig5B-gene_name
Genes (35): AAMDC, ACADSB, ALDH2, ARG1, ATIC, CNTN1, COPG2, CPNE1, CZIB, DGLUCY, DHRS1, ERAP1, F12, FCGR3A, FDXR, FN3KRP, GAA, GPX4, GSTM1, HBZ, IBA57, IVL, LPCAT2, MMAB, MRPL50, MYOF, NIPSNAP3A, PLGRKT, PON2, PTER, QPCT, RANGAP1, SERPINB8, STIM1, STING1

Column: 41467_2026_76575_MOESM9_ESM.csv--pval_perm_SmallesteQTL_Permutation-adjusted_p-value_corresponding_to_the_lead_eQTL_variant_for_each_eGene
Genes (153): ABHD11, ABITRAM, ACAD9, ACCS, ACKR3, ADSS2, ANKRD36B, ARG1, ATIC, ATP6V0E2, ATP6V1D, C1orf174, C2orf92, CACNA2D1, CATSPER2, CCDC180, CCDC7, CDC16, CDH23, CDKL1, CENPU, CFAP263, CHORDC1, CHURC1, CKMT1A, CLEC12A, CLXN, CMBL, CNPY2, CNTN1, COPG2, CPNE1, CRYBG1, CYLD, CYP2C8, CYP2D6, CYP2E1, CYP4F11, CYP4F12, DBX2, DDX11, DDX17, DEMA1, DHRS4, DNAH6, DNAH8, DOP1A, EIF4G3, ERAP1, ERAP2, FAM167A, FAM227A, FBXO27, FBXO7, FGF2, FIGNL1, FLCN, FLYWCH1, FPGT-TNNI3K, GBP3, GLIPR1L2, GPRIN1, GSTM1, GSTM4, H3-3A, HCAR3, HORMAD1, HYAL1, IKBKE, INPP5B, IVL, JPH1, KIAA0825, MAP3K4, MAPDA, MCF2L, MDGA1, MFN2, MIB1, MPP2, MXRA7, MYO3A, MYO5C, NBPF3, NDUFAF1, NDUFV3, NEMP2, NPIPA5, NPIPB5, NSUN2, NTPCR, NUDT2, OR52N5, OR7D2, ORMDL1, PAQR8, PARM1, PCDHB8, PCGF3, PGLYRP4, PLAT, PLGLB2, POLB, POLI, PPIE, PPP1R21, PPP2R3C, PTGER3, PWP2, RALGAPA1, RITA1, RNF212, ROPN1, RPL22L1, RPS26, SCAPER, SETD9, SGSM2, SIAH2, SIRAL2, SIRPB2, SNAP29, SNX19, STMP1, SUMF2, TAF1B, TCERG1L, TDG, TEKT2, THNSL2, TIPRL, TMEM170B, TMOD3, TRIM66, TSPAN2, TTC3, TVP23C, UNC93A, UPK3B, VAMP1, WRN, XKR9, XRRA1, YBEY, ZBTB49, ZNF266, ZNF334, ZNF391, ZNF436, ZNF486, ZNF559, ZNF844, ZWINT

Column: 41467_2026_76575_MOESM10_ESM.csv--gene_name; 41467_2026_76575_MOESM16_ESM.xlsx-Fig4D-gene_name
Genes (22): ALDH2, ARG1, ATIC, ATP6V1D, BCR, CDC16, CNTN1, COPG2, CRYBG1, ERAP1, ERAP2, F12, FDXR, FLCN, GOLPH3L, GSTM1, HSD17B13, IVL, MRPL50, POLB, PPIE, STING1

Column: 41467_2026_76575_MOESM13_ESM.csv--Gene_symbol
Genes (52): AAMDC, ACSF2, AFG3L2, ALDH2, ANKRD13A, APOBR, C1QTNF2, C7, CASQ1, CHCHD1, CKAP5, CNPY2, CST6, DDB2, DDX20, DECR1, DGAT2, EIF4E3, EZR, FKBP10, GBA1, GNA12, HGFAC, HLA-DMB, HNRNPAB, ILRUN, ISOC1, ITPR3, KLC2, KRT31, LEMD2, MAP2K2, MAP4K4, MDH2, MEN1, MPST, MRPL11, NAA25, NUBP1, OARD1, PARL, PGS1, PPFIBP2, PPP6R1, PSMB9, PTPA, RMDN3, RUSF1, SIPA1, SLC35A4, TSFM, VPS36

Column: 41467_2026_76575_MOESM14_ESM.csv--GeneList; 41467_2026_76575_MOESM14_ESM.csv--Gene_Symbol; 41467_2026_76575_MOESM16_ESM.xlsx-Fig8B_AD-gene_name
Genes (29): AAMDC, ACSF2, AFG3L2, C7, CNPY2, CST6, DGAT2, EIF4E3, GBA1, GNA12, HNRNPAB, ILRUN, ISOC1, ITPR3, KLC2, KRT31, LEMD2, MAP4K4, MEN1, MRPL11, NUBP1, PGS1, PPP6R1, PSMB9, PTPA, RMDN3, SIPA1, SLC35A4, VPS36

Column: 41467_2026_76575_MOESM15_ESM.csv--Gene_name; 41467_2026_76575_MOESM16_ESM.xlsx-Sup_Fig2B-Gene_name
Genes (87): AAMDC, ACADSB, AHNAK, AHNAK2, ALDH2, APOB, APOC1, ARG1, ARL8A, ATIC, ATP6V1D, CAVIN1, CMTR1, CNTN1, COG6, COL1A1, COL6A3, COPG2, CPNE1, CRYBG1, CSTA, CZIB, DDB2, DGAT2L6, DGLUCY, DSP, DYNC1H1, ELOC, EPPK1, ERAP1, F12, FBN1, FDXR, FLNA, FLNB, FN3KRP, GAA, GBA1, GPX4, GSTM1, GSTM5, H6PD, HBB, HBD, HNRNPAB, HSPG2, IVL, KRT6A, KRT6B, LGALS1, LGALS7, LGALS7B, MMAB, NDUFB1, NIPSNAP3A, NQO1, PDLIM2, PKP1, PLBD1, PLEC, PLGRKT, POLB, PRDX2, PRKDC, PSMB9, PTER, PTGR3, QPCT, RALB, RPS27A, RPS8, RPSA, S100A10, SERPINB8, SGCG, SPTAN1, SPTBN1, SQOR, STIM1, STING1, TIMP3, TMEM179B, TNXB, TREX2, TSFM, TUBB4B, YWHAB

Column: 41467_2026_76575_MOESM16_ESM.xlsx-Fig6A-gene_name
Genes (1939): A1BG, AAAS, AAMDC, AARSD1, AASS, ABCA8, ABCB10, ABCD3, ABCF2, ABCF3, ABHD5, ABI3BP, ACAA1, ACACB, ACAD8, ACADSB, ACAP2, ACAT2, ACBD3, ACBD5, ACO1, ACO2, ACOX1, ACP1, ACP2, ACSF2, ACSF3, ACSL1, ACSL5, ACSS2, ACTBL2, ACTL6A, ACTN3, ACTN4, ACTR1B, ACTR3, ACY1, ACYP1, ADAM17, ADGRE5, ADGRG1, ADH1B, ADI1, ADPRH, ADPRS, AEBP1, AFG2A, AFG3L2, AGO3, AGPAT2, AGTRAP, AHCY, AHCYL2, AHNAK, AHR, AHSA1, AHSG, AIDA, AIP, AJUBA, AK4, AKAP19, AKAP8L, AKR1B10, AKR1C2, ALB, ALCAM, ALDH16A1, ALDH18A1, ALDH1A2, ALDH2, ALDH4A1, ALDH6A1, ALDH7A1, ALDH9A1, ALDOC, ALG1, ALG12, ALOX12, ALOX15B, ALOX5AP, AMACR, AMBP, AMDHD2, AMPD3, ANAPC1, ANAPC4, ANAPC7, ANG, ANGPTL2, ANK1, ANK2, ANK3, ANKRD13A, ANKRD22, ANKRD35, ANP32B, ANTXR1, ANTXR2, ANXA1, ANXA3, ANXA4, ANXA8, ANXA8L1, AOC3, AP1B1, AP1G2, AP2A1, AP2B1, AP2S1, AP3M1, APCS, APEH, APEX1, API5, APIP, APMAP, APOBR, APOC2, APOC3, APOC4, APOL3, APRT, AQR, ARB2A, ARF5, ARFGEF2, ARG1, ARHGAP1, ARHGAP10, ARHGAP17, ARHGAP26, ARHGAP9, ARHGDIA, ARHGEF10L, ARHGEF12, ARHGEF37, ARHGEF7, ARID1A, ARID2, ARIH1, ARL1, ARL15, ARL2, ARL3, ARL6, ARL8B, ARMC1, ARMH3, ARPC1B, ARPC2, ARPC3, ARPC5, ARPC5L, ARVCF, ASH2L, ASPRV1, ASPSCR1, ATG3, ATG5, ATG7, ATIC, ATL1, ATP11A, ATP13A1, ATP1A2, ATP1B3, ATP2A2, ATP2A3, ATP2B1, ATP5F1C, ATP5F1D, ATP5ME, ATP5MF, ATP5MG, ATP5PD, ATP6V0D1, ATP6V1A, ATP6V1E1, ATP8A1, ATRN, AUH, B2M, B4GAT1, BAG1, BAIAP2, BAX, BBOX1, BCAT2, BCCIP, BCKDHA, BCKDK, BCL2L1, BCL2L2, BCL2L2-PABPN1, BCLAF1, BDH2, BFSP1, BIN2, BKGD, BLOC1S1, BLOC1S2, BLOC1S3, BLVRA, BMP2K, BOLA1, BOP1, BORCS5, BORCS7, BPHL, BPI, BPNT1, BTAF1, BTN3A3, BUD31, BYSL, BZW1, C1QB, C1QBP, C1QC, C1QTNF7, C1RL, C1S, C1orf116, C1orf198, C2CD5, C3, C5AR1, C7, C9, CA13, CA3, CAB39L, CACNA2D1, CACYBP, CADM1, CALB2, CALHM5, CALM2, CALML3, CAMK1D, CAMK2B, CAPN1, CAPN2, CAPN5, CAPS, CARM1, CASP14, CASP3, CASP6, CASP8, CASQ1, CAT, CBR1, CBR3, CC2D1B, CCDC127, CCDC186, CCDC43, CCDC6, CCDC80, CCN2, CCS, CCT3, CCT8, CD109, CD14, CD163, CD207, CD36, CD46, CD47, CD48, CD58, CD74, CDC23, CDC42, CDC42BPB, CDC42EP1, CDC50A, CDH11, CDH13, CDH5, CDK2, CDK5RAP3, CDKN2AIP, CELSR2, CEP112, CFH, CFHR1, CFI, CFL1, CGGBP1, CGNL1, CHCHD1, CHCHD6, CHID1, CHL1, CHMP1B, CHMP2A, CHMP4A, CHMP4B, CHORDC1, CHP2, CIAO2B, CILP, CKAP2, CKAP4, CKAP5, CKM, CKMT1A, CKMT1B, CLASP2, CLCC1, CLDN5, CLEC2B, CLINT1, CLIP2, CLPB, CLPX, CLSTN1, CLTA, CLTB, CLUH, CMAS, CMBL, CMPK2, CNDP2, CNN3, CNOT1, CNOT11, CNOT6L, CNOT7, CNPY2, CNTN1, COBL, COBLL1, COG1, COG2, COG3, COG6, COG7, COL12A1, COL14A1, COL15A1, COL17A1, COL18A1, COL1A2, COL21A1, COL3A1, COL4A1, COL6A1, COL6A5, COMMD1, COMT, COPA, COPB2, COPE, COPG1, COPG2, COPS8, COPZ1, COPZ2, COQ5, COQ7, CORO1A, COX17, COX5A, COXFA4L2, CPE, CPM, CPN2, CPNE1, CPNE2, CPNE8, CPOX, CPPED1, CPSF6, CPT2, CPVL, CPXM2, CPZ, CR1, CRAT, CRELD1, CRNKL1, CROCC, CRYBG1, CRYZ, CSDE1, CSK, CSNK1D, CSNK1G3, CST3, CST6, CSTA, CSTB, CSTF1, CTBP2, CTDSP1, CTHRC1, CTNNB1, CTNNBIP1, CTNND1, CTSB, CTSD, CTSF, CTSG, CTTN, CTTNBP2NL, CUL1, CUTC, CUX1, CXADR, CXCL14, CYB561, CYB5R2, CYB5R3, CYBA, CYC1, CYCS, CYFIP1, CYP20A1, CYP27A1, CYP2S1, CYRIA, CYTH3, DAB2, DAG1, DAPK3, DAPL1, DARS1, DCAF7, DCAKD, DCHS1, DCN, DCTN2, DCTN3, DCTN4, DCTPP1, DCXR, DDAH1, DDB1, DDB2, DDI2, DDOST, DDRGK1, DDT, DDX18, DDX20, DDX23, DDX27, DDX41, DDX46, DDX47, DDX5, DDX50, DDX56, DDX60, DECR1, DEF6, DEGS1, DEK, DENND10, DENND2B, DENND4C, DEPTOR, DGAT2, DGLUCY, DHCR24, DHODH, DHRS1, DHRS4, DHRS7, DHTKD1, DHX29, DHX35, DIMT1, DIS3L2, DLAT, DLD, DLG1, DMAC2L, DMKN, DMXL1, DNAJA3, DNAJA4, DNAJB12, DNAJC2, DNAJC21, DNAJC5, DNM1L, DNM2, DNMBP, DNPEP, DNPH1, DOCK1, DOCK5, DOCK7, DOCK8, DOK2, DOK3, DPH1, DPM1, DPM3, DPP3, DPP4, DPT, DPY19L1, DPYD, DPYSL2, DSC1, DSG1, DSG2, DSG3, DTD1, DTNBP1, DUSP22, DUSP23, DYNC1H1, DYNC1LI2, DYSF, EBNA1BP2, ECE1, ECH1, ECHDC2, ECHDC3, ECI1, ECI2, ECPAS, EDC4, EEF1A2, EEF1B2, EEF1D, EEF1E1, EEF2, EEF2K, EFHD1, EFS, EGFR, EHBP1L1, EHD1, EHD2, EIF2B5, EIF2S1, EIF3C, EIF3CL, EIF3F, EIF3I, EIF3K, EIF3L, EIF4A2, EIF4A3, EIF4B, EIF4E, EIF4E3, EIF4G3, EIF6, ELAVL1, ELMO3, ELMOD2, ELOC, ELP3, EMILIN1, EMILIN2, EML1, EML4, ENAH, ENDOD1, ENDOG, ENDOU, ENG, ENOPH1, ENPP2, ENPP3, ENTPD1, EPB41L2, EPHX1, EPHX2, EPN1, EPS15L1, EPS8L2, EPX, ERAP1, ERAP2, ERBB3, ERG28, ERLIN1, ERLIN2, ERMP1, ERO1A, ESD, ESYT2, ETHE1, EVPL, EWSR1, EXOC2, EXOC4, EXOC5, EXOC6, EXOC7, EXOSC4, EXOSC9, EZR, F10, F12, F13A1, F13B, F7, FABP3, FAH, FAHD1, FAHD2A, FAM114A1, FAM162A, FAM3C, FAM8A1, FAP, FARP2, FARSA, FASN, FASTKD4, FAT2, FBL, FBXL8, FBXO2, FBXO7, FBXW9, FCAR, FCGR2B, FCGR3A, FCN2, FDPS, FDXR, FERMT1, FETUB, FEZ2, FGA, FGB, FGD4, FGFR3, FGG, FHL3, FHOD1, FKBP10, FKBP14, FKBP15, FLG, FLII, FLT1, FMNL3, FMO3, FN3K, FN3KRP, FOCAD, FSCN1, FTSJ3, FUBP3, FUCA2, FXR1, FXYD3, FXYD6, FYCO1, GAA, GABARAPL2, GAK, GALC, GALK1, GALNS, GALNT1, GALNT2, GANC, GAPVD1, GAS7, GATC, GATM, GBA1, GBE1, GCLM, GCN1, GDPD3, GET3, GFM2, GFPT1, GFUS, GGA1, GGACT, GGH, GID8, GIMAP4, GIMAP7, GIPC2, GJA1, GLIPR2, GLO1, GLRX5, GLTP, GLYR1, GMFB, GMIP, GMPR, GNA12, GNAQ, GNG10, GNPDA2, GNPNAT1, GNS, GOLGA3, GOLGA4, GOLGA5, GOLGA7B, GOLM1, GOLM2, GOLPH3, GOSR1, GOT1, GOT2, GP1BA, GPALPP1, GPCPD1, GPD1L, GPHN, GPHRB, GPLD1, GPR107, GPRC5A, GPX4, GRK2, GRN, GRSF1, GRWD1, GSDMA, GSK3A, GSS, GSTM1, GSTM5, GSTP1, GSTT2B, GTF2B, GTF2F2, GTF3C3, GTPBP1, GTPBP4, GUCY1A1, GUSB, H2AC25, H2AC4, H2AC6, H2AC8, H2AZ1, H2BC18, H2BC21, H2BC26, H3-3A, H3-3B, H3C13, H3C14, H3C15, H6PD, HABP2, HACD2, HACD3, HACE1, HACL1, HACL2, HADHB, HARS1, HARS2, HAT1, HBM, HBQ1, HBZ, HCK, HDAC1, HDAC4, HDDC3, HEATR3, HEBP1, HECTD1, HERC4, HEXA, HEXB, HFE, HGFAC, HGSNAT, HIBCH, HIP1, HK1, HLA-DMA, HLA-DMB, HMGB1, HMGCL, HMGCS2, HMOX2, HNMT, HNRNPA2B1, HNRNPAB, HNRNPDL, HNRNPF, HNRNPH1, HNRNPL, HNRNPM, HNRNPUL1, HNRNPUL2, HOMER3, HOOK1, HOOK2, HP, HPSE, HRG, HSD17B11, HSD17B13, HSF1, HSP90AA1, HSPA12B, HSPA4, HSPA4L, HSPA9, HSPBP1, HSPD1, HTT, IAH1, IARS2, IBA57, ICAM3, ICMT, IDI1, IFI16, IFIH1, IFIT1, IFIT5, IFT74, IGFBP7, IGSF10, IGSF8, IL16, IL1RN, IL33, IL36RN, IL4I1, IL6ST, ILF2, ILK, ILKAP, ILRUN, INPP1, INPP5A, INPP5B, INTS7, INTS9, IPO11, IPO13, IPO7, IQGAP1, IQGAP2, IRF2BP2, IRF2BPL, ISLR, ISOC1, ITCH, ITGA1, ITGA7, ITGAV, ITGB2, ITGB3, ITGB4, ITIH1, ITIH2, ITIH3, ITIH4, ITPR2, ITPR3, ITSN1, ITSN2, IVL, IVNS1ABP, IWS1, JAK1, JAM3, JPT1, JPT2, KBTBD11, KCNAB2, KCTD12, KEAP1, KGD4, KIAA1217, KIF2A, KIFBP, KIRREL1, KLC2, KLC4, KLK5, KLK6, KLK7, KLKB1, KRT1, KRT10, KRT14, KRT15, KRT18, KRT2, KRT20, KRT23, KRT31, KRT33A, KRT6A, KRT6B, KRT6C, KRT7, KRT75, KRT77, KRT80, LAD1, LAMB1, LAMP1, LANCL2, LAP3, LARP1, LARP7, LASP1, LCMT1, LCN2, LCP2, LDHA, LEMD2, LEO1, LGALS3, LGALS3BP, LGALS7, LGALS7B, LGALS8, LHPP, LLGL1, LMAN1, LMAN2, LMAN2L, LMCD1, LMNB2, LMO7, LMTK2, LNPEP, LNPK, LONP1, LOXL1, LPA, LPCAT3, LPIN3, LPP, LRCH1, LRG1, LRRC1, LRRC15, LRRC17, LRRC25, LRRC59, LRRC8C, LRRFIP2, LSG1, LSM3, LSM4, LSM7, LSS, LTA4H, LTBP4, LTC4S, LUC7L2, LUC7L3, LYPLA1, LYPLAL1, LYRM4, LYZ, M6PR, MAB21L4, MACF1, MAIP1, MAN1A1, MAN2A1, MAN2A2, MAN2B2, MANF, MAP1B, MAP1LC3A, MAP2, MAP2K2, MAP3K5, MAP4K4, MAP7, MAPK14, MAPK9, MARCHF5, MARK2, MASP1, MASP2, MAT2B, MAVS, MBL2, MBLAC1, MBNL1, MBOAT2, MCAM, MCAT, MCCC1, MCEE, MCM4, MCUR1, MDH2, MDP1, MED15, MED21, MEN1, MEPCE, MESD, METAP1, METTL13, METTL16, MFAP1, MFGE8, MGAT1, MGP, MIA3, MICAL1, MICU2, MIEN1, MIF, MIF4GD, MINDY1, MINDY3, MINK1, MINPP1, MIOS, MIPEP, MIS12, MLF2, MMAA, MMAB, MMP14, MMP9, MMUT, MNDA, MOB2, MOB4, MOCS3, MOGS, MORC3, MOXD1, MPI, MPST, MPZ, MPZL1, MRC2, MRE11, MRPL11, MRPL15, MRPL19, MRPL22, MRPL23, MRPL24, MRPL43, MRPL49, MRPL55, MRPL9, MRPS11, MRPS16, MRPS25, MRPS26, MRPS27, MRPS7, MRRF, MRTO4, MSI2, MST1, MST1R, MTA3, MTAP, MTARC2, MTCH1, MTDH, MTFR1L, MTHFD1, MTHFD1L, MTIF2, MTMR12, MTMR9, MTPN, MTR, MTRES1, MTREX, MUC16, MVP, MX1, MYD88, MYH1, MYH2, MYH7, MYL12A, MYL12B, MYO19, MYO1C, MYO1F, MYO3A, MYO6, MYOM2, NAA25, NAAA, NACA, NADK2, NADSYN1, NAGA, NAGK, NAMPT, NAPRT, NARS1, NAT10, NCDN, NCF2, NCKAP1L, NCKIPSD, NCOA5, NCSTN, NDRG1, NDRG3, NDUFA10, NDUFA11, NDUFA2, NDUFA6, NDUFAF7, NDUFB10, NDUFB4, NDUFS1, NDUFS8, NDUFV1, NDUFV2, NEBL, NECAP2, NECTIN4, NEDD4, NEDD4L, NEFM, NEK9, NELFA, NEXN, NFATC1, NFIB, NFS1, NFU1, NHERF1, NIBAN1, NIPSNAP3A, NIT1, NIT2, NLN, NMNAT1, NMRAL1, NMT1, NNT, NOC3L, NOMO2, NOP2, NOTCH1, NPC1, NPEPL1, NPEPPS, NQO1, NRAS, NRF1, NRP1, NT5C, NT5C3A, NT5DC1, NTPCR, NUB1, NUBP1, NUCB1, NUCB2, NUDC, NUDT1, NUDT15, NUDT19, NUDT21, NUDT3, NUDT4, NUDT5, NUDT8, NUDT9, NUFIP2, NUP107, NUP155, NUP205, NUP214, NUP37, NUP58, NUP62, NUP93, NUTF2, OARD1, ODR4, OGDH, OLA1, OLFM4, OSBPL1A, OSTF1, OTUB1, OTUD4, OTUD6B, P2RX1, P4HB, PA2G4, PABPC1, PABPN1, PACSIN2, PADI2, PAF1, PAFAH1B2, PALM2AKAP2, PALS2, PANK4, PAPLN, PAPSS2, PARL, PARS2, PATJ, PBLD, PBRM1, PBXIP1, PC, PCBD2, PCBP1, PCCB, PCK2, PCM1, PDCD10, PDCD5, PDCD6, PDCD6IP, PDE6D, PDGFRB, PDGFRL, PDK1, PDLIM3, PDPR, PELP1, PES1, PEX3, PFDN1, PFDN2, PFDN4, PFDN5, PFKFB2, PFKFB3, PFKL, PFKP, PGAM1, PGAM5, PGK2, PGLS, PGM2, PGM5, PGS1, PHAX, PHB1, PHLDB2, PIGK, PIGS, PIK3R2, PIK3R4, PIP, PIP4K2B, PIP4K2C, PITPNA, PITPNB, PKP1, PKP2, PLA2G15, PLA2G4D, PLA2G4E, PLA2G4F, PLB1, PLBD1, PLCB4, PLCH2, PLD1, PLD2, PLEKHA1, PLEKHF2, PLG, PLGRKT, PLIN2, PLOD1, PLOD3, PLTP, PLXDC2, PLXND1, PMEL, PMF1, PMPCA, PNN, PNP, PNPLA6, PNPT1, POFUT1, POGLUT1, POLD1, POLDIP2, POLDIP3, POLG, POLG2, POLR1B, POLR1D, POLR2B, POLR2G, POLR2H, POLR2J, POLR2J2, POLR2J3, POLR2L, PON1, PON2, POR, PPA2, PPFIBP2, PPIA, PPIF, PPIL1, PPL, PPM1B, PPP1CA, PPP1CC, PPP1R21, PPP1R3D, PPP2CB, PPP2R2A, PPP2R2D, PPP2R5A, PPP2R5C, PPP3CB, PPP3CC, PPP3R1, PPP4R2, PPP4R3A, PPP6R1, PPT1, PPWD1, PRDX3, PREP, PRKAB1, PRKACA, PRKAG1, PRKCSH, PROC, PROS1, PRPF3, PRPF31, PRPF38A, PRPF40A, PRPF8, PRPSAP1, PRPSAP2, PRRC1, PRX, PRXL2A, PSAP, PSAT1, PSMA2, PSMA3, PSMA5, PSMA7, PSMB3, PSMB4, PSMB5, PSMB9, PSMC1, PSMC4, PSMC6, PSMD11, PSMD12, PSMD14, PSMD3, PSMD5, PSMD7, PSMD8, PSME1, PSMF1, PTBP3, PTDSS1, PTER, PTGDS, PTGES, PTGES3L-AARSD1, PTGIS, PTGR1, PTGR3, PTGS1, PTK2B, PTMS, PTPA, PTPN3, PTPRE, PTPRG, PTPRM, PTPRS, PTRHD1, PURA, PUS1, PWP2, PYGB, PYGL, PYM1, PZP, QNG1, QPCT, QPCTL, QSOX2, RAB11A, RAB11B, RAB18, RAB22A, RAB23, RAB31, RAB32, RAB34, RAB38, RAB3GAP2, RAB5A, RAB5B, RAB5C, RAB6A, RAD50, RAE1, RALGAPA2, RANBP1, RANBP2, RANBP6, RANGAP1, RAP1B, RARG, RARS1, RASA3, RASIP1, RBBP4, RBFOX1, RBM17, RBM25, RBM39, RBM4, RBMXL1, RBSN, RCL1, RCN1, RCN3, RDH12, RECQL, REL, REPS1, RETSAT, REXO2, RFC4, RGL2, RGS10, RHCE, RHD, RHEB, RHOA, RHOT1, RIC8A, RIDA, RIOX2, RIPK1, RIPOR1, RMDN1, RMDN2, RMDN3, RNASE3, RNASET2, RNH1, RNPEP, ROR2, RPA3, RPAP3, RPF2, RPL11, RPL13, RPL18A, RPL22, RPL27A, RPL29, RPL30, RPL31, RPL34, RPL36, RPL37A, RPL9, RPN1, RPP30, RPRD1A, RPRD2, RPS13, RPS15, RPS18, RPS24, RPS28, RPS6KA1, RPS7, RPS8, RPS9, RPTOR, RRAS, RREB1, RRP1, RRP7A, RSL1D1, RSU1, RTKN, RTN4IP1, RUFY3, RUSF1, RUVBL1, RUVBL2, S100A10, S100A16, S100A6, S100P, SAA1, SAA4, SAE1, SAMM50, SARM1, SARS2, SART3, SBNO1, SCAMP2, SCAMP4, SCARA5, SCARB2, SCCPDH, SCEL, SCFD1, SCRN1, SCRN3, SDAD1, SDC1, SDCBP, SDCBP2, SDK1, SDR39U1, SEC13, SEC14L2, SEC23A, SEC23IP, SEC24B, SEC24C, SEC31A, SELENBP1, SELENOM, SELENOO, SELP, SEPSECS, SEPTIN3, SEPTIN5, SEPTIN7, SEPTIN9, SERPINA10, SERPINA4, SERPINA5, SERPINA6, SERPINB2, SERPINB5, SERPINB9, SERPINC1, SERPINE2, SERPINF1, SETD3, SF1, SF3A2, SF3B1, SF3B6, SFRP1, SFXN3, SGCE, SGCG, SGK3, SGSH, SGTB, SH3BGRL3, SH3BP1, SH3GL1, SH3PXD2B, SHMT1, SHOC2, SHTN1, SIN3A, SIPA1, SIRT2, SIRT3, SIRT5, SKIC3, SLAIN2, SLC10A1, SLC12A2, SLC12A4, SLC12A9, SLC16A1, SLC20A2, SLC25A11, SLC25A24, SLC27A1, SLC30A5, SLC30A9, SLC33A1, SLC35A4, SLC35B2, SLC35E1, SLC39A11, SLC39A2, SLC4A1, SLC4A1AP, SLC9A1, SLFN5, SLIT3, SLK, SMAD1, SMAD2, SMAD4, SMARCA4, SMARCB1, SMARCC1, SMARCD2, SMG1, SMG8, SMPD1, SMU1, SNED1, SNRNP40, SNRNP70, SNRPA, SNRPA1, SNRPE, SNTB1, SNX1, SNX6, SNX9, SOD1, SOD2, SORBS3, SORD, SORL1, SORT1, SOWAHC, SP100, SPARC, SPATA20, SPECC1, SPG11, SPRYD4, SPRYD7, SPTA1, SPTAN1, SPTB, SPTBN1, SPTBN2, SPTLC2, SPTLC3, SQOR, SRC, SRGAP2, SRGN, SRI, SRP14, SRPK2, SRPRB, SRRM1, SRRM2, SRRT, SRSF1, SRSF3, SS18, SSBP2, SSBP3, ST14, STAM, STAM2, STAMBP, STAT3, STAT6, STBD1, STIM1, STING1, STK10, STK24, STK38, STK39, STOM, STRIP1, STT3B, STUB1, STX16, STX17, STX3, SUB1, SUCLG2, SUGT1, SULT1A1, SUMO2, SUMO3, SURF1, SUSD2, SVIL, SYK, SYMPK, SYNE1, SYNE3, SYNGR1, SYNPO2, TAB1, TACC1, TACC2, TACSTD2, TAF4, TANGO2, TAOK3, TAPBPL, TARS2, TATDN1, TAX1BP3, TBC1D15, TBC1D5, TBCC, TBCD, TBL1XR1, TBL2, TBXAS1, TCAF1, TCEA1, TCOF1, TEAD1, TES, TESC, TEX264, TFAM, TGFB1I1, TGFBI, TGFBRAP1, TGM1, THBS2, THEM5, THG1L, THNSL1, THOP1, THYN1, TIAL1, TIGAR, TIMM10B, TIMP2, TIPRL, TKFC, TKT, TLE1, TLE3, TLE5, TLN2, TLR3, TM9SF1, TM9SF2, TMBIM1, TMED10, TMED4, TMED7, TMED8, TMEM11, TMEM119, TMEM205, TMEM222, TMEM33, TMEM63B, TMEM65, TMF1, TMTC3, TMX1, TMX3, TNFAIP2, TNFSF13, TNN, TNPO3, TNS1, TNS2, TNS4, TOM1L1, TOM1L2, TOMM34, TOMM70, TOPORS, TOR1A, TOR1AIP2, TP53BP1, TP53RK, TPCN1, TPD52L1, TPD52L2, TPM2, TPMT, TPP1, TPP2, TPR, TPRG1, TRAF3IP3, TRAM1, TRAM2, TRAPPC1, TRAPPC2L, TRAPPC5, TREX1, TRIM28, TRIM33, TRIM4, TRIM47, TRIM5, TRIM56, TRIO, TRIP10, TRIP12, TRMT10C, TRNT1, TRPM4, TSC1, TSFM, TSLIG3A, TSLIG3B, TSLIG3C, TSN, TSNAX, TSR1, TTC21B, TTC39B, TTC39C, TTL, TTLL12, TTN, TUBA1A, TUBA1B, TUBA1C, TUBA4B, TUBGCP3, TXN, TXNIP, TYMP, U2AF2, U2SURP, UAP1, UBA52, UBA7, UBAC2, UBASH3B, UBC, UBE2D3, UBE2E3, UBE2G1, UBE2N, UBE2Q1, UBE2R2, UBE2Z, UBE4A, UBL3, UBL7, UBTD1, UCHL1, UEVLD, UGDH, UGP2, ULK3, UMPS, UQCC1, UQCC2, UQCR10, UQCRC2, UROS, USO1, USP10, USP14, USP15, USP16, USP24, USP48, USP8, UTP15, UTRN, VAPB, VASP, VAV3, VDAC2, VDAC3, VEZF1, VPS26B, VPS35, VPS35L, VPS36, VPS41, VPS45, VPS4B, VPS51, VPS53, VRK1, VRK2, VTN, VWA8, WARS1, WASHC5, WASL, WBP11, WDFY1, WDFY3, WDFY4, WDR1, WDR11, WDR12, WDR35, WDR48, WDR54, WDR75, WDR77, WDR91, WIPI2, WLS, WRNIP1, XPC, XPO7, XRCC6, XRN2, XYLB, YAP1, YIF1A, YIPF4, YKT6, YTHDF3, YWHAG, ZC3H14, ZFYVE1, ZNF638, ZSWIM8, ZYX

Column: 41467_2026_76575_MOESM16_ESM.xlsx-Fig6B-gene_name; 41467_2026_76575_MOESM16_ESM.xlsx-Fig6C-gene_name
Genes (11): ALDH2, ANKRD13A, APOBR, DDB2, DECR1, GBA1, HGFAC, MPST, NAA25, OARD1, TSFM
